Source: Rummagene, which extracts columns of genes from supplementary tables. Genes are given as human symbols even where the study used another organism, and not in the table's order.

Genes (9): ITGA6 JAM2 ITGB1 MET GAPDH VIM RPL41 ITGA4 ITGB4
Column: 12964_2020_602_MOESM2_ESM.docx-0-HOTAIR
Caption: normalize relative expression of the genes. Primers targeting mRNAs of interest were listed in **Supplementary Document 1**  Additional file 2: Supplementary document 1. Includes primer sequences used in gene expression analysis and catalog numbers of antibodies used in immunoblotting and/or immunofluorescent labeling experiments

Paper: PMC7353702
